Paper: PMC10806268 (part 100 of 167)
Source: Rummagene, which extracts columns of genes from supplementary tables. Genes are given as human symbols even where the study used another organism, and not in the table's order.

Column: mmc5.xlsx-h_all_v2022_1_Hs_symbols-Unnamed_339
Genes (567): AATF, ABCA4, ABCD1, ABCG1, ABCG5, ABHD12, ACADSB, ACOD1, ACSL3, ACSL4, ACTB, ACTBL2, ACTC1, ACTG1, ACTL6A, ACTR2, ACVR1, ADAM9, ADAMTS20, ADIPOQ, AFAP1L2, AGAP9, AGBL4, AGO1, AIF1, AIPL1, ALKBH5, ALMS1, ANAPC4, ANGPTL3, ANLN, ANO3, ANXA1, ANXA2, AP1AR, AP5M1, APLF, APOB, APP, AQP1, ARAP3, ARHGAP5, ARIH1, ASMT, ATAD2B, ATF5, ATG5, ATG9B, ATP5PF, ATP8A2, ATP8B2, B4GALNT1, BANF1, BAP1, BARD1, BCKDHA, BID, BLM, BMP4, BMP7, BMP8A, BMPR2, BNIP3, BRAF, BRCA1, BRD1, BRINP3, C1RL, CABP1, CACNB1, CALHM2, CALM2, CAMK2B, CARS1, CASP9, CAST, CAT, CAV2, CBLB, CBLIF, CCN3, CCNT1, CCR2, CCT2, CD36, CD74, CD86, CDC20B, CDH1, CDK16, CDK5RAP1, CECR2, CENATAC, CENPU, CEP162, CEP63, CEP97, CERKL, CERS2, CGNL1, CHRD, CHRNA6, CNOT7, CNTNAP1, CNTNAP2, COLEC12, COPS2, CPEB1, CRADD, CRCP, CTAGE6, CTDSP1, CTTN, CX3CL1, CXCL10, CXCL9, CYP26B1, DCAF1, DCLRE1C, DESI1, DGUOK, DHX29, DIPK2A, DKK1, DLL4, DNAI2, DNAJA1, DNMT1, DPEP1, DRC4, DSC3, DSCC1, DYNC1LI1, DYRK1A, ECE2, EN2, EPB41L5, EPHA1, EPHA5, ERCC4, ERCC6, ERCC6L, ESR1, ESX1, ESYT1, EXOSC5, EYA1, EZH2, F2R, F2RL1, F2RL3, F3, FADD, FAIM2, FBH1, FBN1, FBXO21, FBXO9, FBXW11, FBXW7, FCGR2B, FER, FEZ2, FGD2, FGF13, FGF21, FGG, FGR, FLCN, FLRT3, FMN1, FOS, FOSL2, FOXE1, FOXE3, FOXO3, FRK, FZD8, GABRG1, GATA4, GATA6, GBGT1, GEM, GHRHR, GJA4, GLRA2, GNPTG, GOPC, GOSR1, GPI, GPM6A, GPR15, GPR21, GRM7, GUCA1B, H4C11, HARS1, HAVCR2, HCLS1, HCRTR1, HDAC1, HECW1, HEMK2, HES1, HFE, HGF, HIF1A, HJURP, HLA-C, HLA-DMA, HLA-DQA1, HLA-DRB3, HMCES, HNRNPM, HOXA9, HS3ST3B1, HSD17B6, HSF1, HSP90AA1, HSPA9, HTN3, HTR2A, HTR5A, IDO1, IER3IP1, IFNB1, IFNG, IFNGR2, IFT25, IFT74, IKBKE, IL12RB1, IL13RA2, IL15RA, IL17A, IL1B, IL26, INPP5K, INSRR, IP6K2, IQANK1, IRGM, ITGAM, ITPKB, ITSN1, JAK3, JAKMIP3, KAT6B, KAZN, KCNB1, KCNB2, KCNJ5, KCNK6, KCNMB1, KDM3A, KIF2B, KIF4A, KLF11, KRT34, KRT4, KRT85, LAMA2, LAMP3, LEFTY2, LEMD3, LEP, LMNB2, LNX2, LPGAT1, LRP1, LRP3, LRRK1, LSG1, LTA4H, MAG, MAGEA2B, MAP4K2, MC1R, MCTP1, MDK, MDM2, MED11, MED6, MEF2A, MEGF9, MEIS2, MIB1, MIF, MINK1, MLF1, MMRN2, MPDZ, MPV17L, MRPS17, MT-ND5, MT1E, MYH3, MYH6, MYH9, MYL7, MYOC, MYOD1, NCMAP, NCOR2, NDEL1, NDUFB3, NEDD9, NEK2, NEK3, NEXMIF, NFKB1, NFKBIZ, NHERF1, NLRX1, NMT1, NOVA2, NPHP3, NPLOC4, NPTN, NR1H2, NRP1, NRTN, NSDHL, NSMF, NTRK2, NTRK3, NTSR1, NUP107, OR10G9, OR10J4, OR11H12, OR11H4, OR11H7, OR1J2, OR2L13, OR51A2, OR51I2, OR52N1, OR5J2, OR5T2, ORMDL2, OS9, OSM, PAF1, PAMR1, PATL1, PAXIP1, PCK2, PDE5A, PDE7B, PDGFB, PDZK1, PF4V1, PGAP6, PGF, PHACTR4, PHLDB2, PI3, PIK3CA, PINLYP, PITX3, PKD2, PKMYT1, PKN2, PLA2G1B, PLAU, PLCE1, PLEC, PLEKHA8, POLG, POLR1D, POM121, PORCN, PPARD, PPP1R10, PPP1R15A, PPP4R2, PPP4R3A, PRDM16, PREX1, PRIMPOL, PRKAA1, PRKCA, PRKCB, PRKCD, PRKRIP1, PRNP, PROK1, PRPF19, PSD3, PSEN1, PSMD13, PSME1, PSME3, PTCD2, PTGDS, PTGS2, PTK2, PTK2B, PTK6, PTPN11, PTPN6, PTPRO, PURA, PXK, RAB17, RAB43, RAC1, RACGAP1, RAMP3, RAP1A, RAPGEF2, RBM25, RCE1, RCSD1, RECQL5, REEP1, RET, RFX6, RGCC, RGL2, RICTOR, RND1, RNF208, RNF220, RNF8, ROBO1, ROR1, RPH3A, RPS15, RPS3, RPTOR, RTN4R, RUFY4, RYK, RYR3, SCAMP5, SCARB2, SCN3B, SCNN1B, SELENOI, SEMA4C, SERPINB5, SGSM3, SHH, SHISA6, SHOX, SIRT1, SIRT2, SIX4, SKAP1, SLAIN2, SLC13A1, SLC16A9, SLC17A5, SLC19A1, SLC22A3, SLC35B2, SLC45A2, SLC4A4, SLC6A19, SLC8A2, SLC8A3, SLITRK1, SMAD3, SMAD4, SMAD6, SMARCD3, SMN2, SNCA, SOD1, SOX11, SOX18, SPANXA1, SPRED3, SREBF2, SRGAP2, SS18L1, STAT5B, STEAP4, STK3, STK4, STOML2, STYXL2, SULF2, SUV39H1, SUV39H2, SYK, SYT17, TACO1, TAF1, TAF4B, TAFAZZIN, TAP1, TBC1D13, TBPL1, TBX1, TBX5, TEX12, TFAM, TFAP4, TGFB1, TGFBR3, THSD7A, THY1, TLR4, TLR9, TMED4, TMEM108, TMEM14A, TMEM39A, TNF, TNKS, TNNI3K, TNS1, TOMM70, TP53, TP63, TPBG, TPCN1, TPCN2, TPM4, TPP2, TRAPPC10, TRHR, TRIM26, TRIP13, TRPV4, TSPAN15, TSPO, TUFM, TULP3, TXN, UACA, UBA5, UBB, UCHL1, UFL1, UNC13C, UQCC3, USP14, USP8, UTP25, VAV1, VPS25, VPS35, VSIR, VTCN1, VTN, WDR33, WDR82, WNK1, WNT10B, WNT8B, XDH, YPEL4, ZAP70, ZBTB1, ZBTB49, ZCCHC13, ZDHHC1, ZEB2, ZNF365, ZNF580, ZNF683, ZNF883, ZYX

Column: mmc5.xlsx-h_all_v2022_1_Hs_symbols-Unnamed_340
Genes (560): A1CF, ABCB7, ABCC3, ABCD1, ABCG2, ACHE, ACIN1, ACSL4, ACTB, ACTN1, ADAM17, ADAM33, AKAP5, AKR1C3, AKT2, ALDH5A1, AMBRA1, AMFR, ANGPT1, ANGPTL3, ANKRD27, ANKS1A, ANXA1, AP3M1, APIP, APLNR, APOA4, APOB, APOBEC3C, APOO, APTX, ARFGAP1, ARHGDIB, ARHGEF28, ARRB2, ARRDC5, ASB3, ATIC, ATOH7, ATP10D, ATP2B1, ATP2B3, ATP2B4, ATP5MGL, ATP6V0A1, ATP8A2, ATXN1L, ATXN3, AVP, BAK1, BARHL2, BCKDHB, BCL2L12, BCL2L13, BDNF, BEND6, BIN1, BLOC1S2, BMI1, BMP6, BMPR1A, BNIP3, BPIFA1, BRD7, BTBD10, BTNL8, C3, CABP1, CACNB2, CALM3, CAND1, CAPZA1, CASP3, CBLB, CCDC66, CCNT2, CD1A, CDC14C, CDC50A, CDK5RAP3, CEACAM1, CEP164, CEP290, CFD, CIBAR2, CLCF1, CLDN5, CLEC4D, CLIP1, CLN8, CLTA, CMKLR1, CNNM4, CNTNAP2, COP1, COPS7A, CPAP, CRACR2A, CRB2, CRK, CSDE1, CSPG4, CTSL, DAGLA, DCAF1, DDX59, DENND3, DGKQ, DIP2B, DKKL1, DLL4, DNAI1, DNMBP, DONSON, DPYD, EFL1, EFNA4, EGFR, EHMT1, EIF3C, EIF4E3, ELAVL1, EN2, ENO1, ENPP1, ENY2, EOMES, EPGN, EPHA10, EPHA3, EPHB2, ERF, ETS1, ETV6, EXOSC7, EZH1, F2, F2RL1, F2RL2, FAAH, FABP3, FAF1, FANCG, FASLG, FASTKD2, FBLN1, FBN2, FBXL15, FBXO22, FBXO8, FCN3, FER, FES, FEZ1, FGF14, FGF19, FGF20, FGFBP1, FGFR1, FKBP1B, FLRT2, FOXF2, FOXL2, FRMD7, FYB1, G6PC1, GABRG2, GABRQ, GARRE1, GAS2L2, GATA6, GBA1, GCDH, GCGR, GCNT4, GFRAL, GIP, GK2, GLDN, GLRB, GNA12, GOLGA7, GORASP1, GPLD1, GPR4, GRHL2, GRIK5, GSS, GUCA2A, GUCY2F, H1-1, H1-6, H4C15, H4C3, HACD2, HAND2, HAP1, HCRTR2, HDAC2, HDAC9, HDGF, HEG1, HESX1, HIPK2, HLA-DMA, HLA-DMB, HLA-DQA2, HLA-DRB1, HLA-E, HMGB1, HMGCS2, HNRNPM, HOXB3, HPS6, HSF4, HSP90AB1, HSP90B1, HSPA1A, HSPB1, HTR2B, ICA1, IFNG, IFNW1, IFT20, IGF1, IGSF8, IL10, IL13, IL18, IL18R1, IMP4, IMPDH1, ING4, INHA, INIP, INO80E, INS, IRAK1, ISYNA1, ITGB2, JAK2, JUNB, KAT6A, KCNA1, KCNB2, KCNC4, KCNF1, KCNG2, KCNJ8, KCNN1, KEAP1, KIF24, KIF5B, KLHL25, KLRK1, KRT35, KRT5, KRT86, KXD1, LACRT, LAMA3, LAMP3, LAMP5, LAT, LATS1, LATS2, LEF1, LEMD3, LGMN, LHB, LHFPL5, LILRA4, LILRA5, LMO7, LMX1A, LRIF1, LRP4, LRWD1, LY6H, MAGEA2, MAP1A, MAP1LC3B2, MAP3K1, MAP3K20, MAPK11, MARK4, MCAT, MCL1, MECP2, MEN1, MIP, MLLT6, MMD2, MOV10L1, MPEG1, MRPL46, MT-ND6, MT1F, MTF2, MTOR, MYC, MYCBP2, MYH6, MYH8, MYO9B, MYOZ1, MYT1L, NBR1, NCAM1, NCBP1, NCBP2, NCOA3, NCSTN, NDUFAF7, NEFL, NEK11, NFASC, NIPSNAP1, NME1, NOD2, NPC1, NPM1, NPTX1, NRG1, NRP2, NSMCE3, NTF3, NTSR1, NUP62, OAZ3, OBSL1, OR10S1, OR11H4, OR11L1, OR2A4, OR4D1, OR4F21, OR52D1, OR52I2, OR52N5, OR5AU1, OR8H1, ORAI3, OTOP3, PAGE4, PALLD, PAPPA, PDE2A, PDHA1, PENK, PER2, PEX2, PGAM1, PGR, PHB1, PHF20L1, PIGO, PIK3C2A, PIK3CD, PIK3R1, PIK3R4, PIMREG, PIRT, PKD1L3, PKNOX1, PLA2G1B, PLA2G4C, PLAT, PLG, PLIN5, PLK1, PLSCR1, POLR2A, POM121, POU4F1, PPARG, PPFIA1, PPM1D, PPP1R9B, PPP2CA, PPP6C, PRDX1, PREB, PRKAG3, PRKAR2B, PRKCA, PRKCE, PROM1, PRTFDC1, PSEN2, PSMD12, PSMD9, PSME2, PTCH2, PTGER3, PTPN1, PTPRS, PTTG1, PUS7, PXYLP1, RAB11FIP3, RAB11FIP5, RAB21, RAB4A, RAB8B, RAC1, RAF1, RANGRF, RAP1B, RECQL4, RETN, RHOB, RIPK2, RITA1, RNGTT, RPL22, RPL27, RPL36, RPS16, RPSA, RPTOR, RUBCN, RUNX1, S100A14, S100A8, SAFB2, SASH3, SDC4, SEC22B, SEMA6A, SEPTIN1, SF3B3, SFPQ, SGSM3, SH3BP4, SHB, SHMT1, SIRT6, SKIC8, SLAMF1, SLAMF7, SLC17A1, SLC22A1, SLC22A2, SLC26A6, SLC35D3, SLC39A12, SLC39A8, SLC45A2, SLC6A3, SLC8A1, SLC9A1, SLITRK5, SMARCE1, SMO, SNAI2, SNAP25, SNRNP70, SOD1, SOD2, SORL1, SPATA7, SPC25, SPDYA, SPDYE6, SPI1, SPINT4, SPTBN4, SSB, ST6GAL2, STAC, STAT6, STAU2, STK11, STK4, STMN3, STOX1, STX5, SVIL, SYNDIG1, SYNE1, SYNPO2L, SYT10, SYT13, TADA2A, TAF12, TAF13, TAF6, TAOK2, TAOK3, TAP2, TBX2, TBX21, TBXA2R, TCP11, TESK1, TEX2, TFDP1, TFIP11, TFPI2, TGFB1I1, THAP7, THY1, TLL2, TLR5, TLR8, TMEM106B, TMEM14B, TMEM192, TMEM259, TNFAIP3, TNFRSF9, TNFSF10, TNFSF14, TNFSF8, TNKS, TPM1, TPT1, TRAF2, TRDMT1, TRIM15, TRIM21, TRIM32, TRIM36, TRIM49D2, TRMT44, TSG101, TSLP, TSPO2, TTC19, TUBB4B, TWIST1, UBE2O, UBL5, UFD1, UMOD, UNC13D, UNC45A, USP49, UTP20, VCAM1, VEGFD, VPS4B, VPS53, VWF, WBP2, WDR41, WNT3A, WNT9A, XBP1, XPO5, YBX3, YTHDF1, ZBED3, ZC3H12A, ZFP36, ZNF169, ZNF324, ZNF574, ZRANB1

Column: mmc5.xlsx-h_all_v2022_1_Hs_symbols-Unnamed_341
Genes (561): A4GNT, AATF, ABCB4, ABCD1, ABITRAM, ABL1, ACSL1, ACTA2, ACTR1A, ADAM15, ADAM22, ADAM9, ADAMTS1, ADCY10, ADGRL3, AIDA, AKAP5, AKR1B10, AKR1C3, AKT1S1, ALDH1B1, ALDOB, ALK, ALOX15B, ANG, ANGPT1, ANGPT4, ANKRD2, ANXA1, ANXA11, ANXA4, AP1AR, APOA4, APOB, APPL1, AQP4, ARF1, ARHGAP28, ARHGAP9, ARID1B, ARID4B, ASB13, ASGR2, ATF4, ATG3, ATP1A1, ATP5F1E, ATP5PB, ATP6V0D2, ATP7A, ATXN7L3, BAD, BAG5, BAIAP2L1, BAIAP3, BAK1, BCCIP, BCL10, BCL2L1, BDNF, BECN1, BEST4, BIRC5, BMP10, BMPR2, BNIP3L, BORCS8, BRD1, BRD2, BRD4, CACNA2D4, CACNB3, CAMK2D, CAMKMT, CAV1, CCL1, CCL3, CCM2, CCND1, CD1B, CD2AP, CD36, CD74, CD79B, CDC26, CDK5RAP3, CDT1, CENPP, CEP135, CEP44, CEPT1, CHD1L, CHIA, CHMP3, CHMP4A, CHMP6, CHST1, CKLF, CLASP2, CLCA2, CLEC7A, CLTC, CNOT7, CREB3L2, CRTC2, CSPG5, CXCL12, CXCR3, CYB561A3, CYP39A1, DCLRE1C, DCTN3, DDX23, DEFB103B, DEPDC1B, DEPDC5, DERL1, DGAT1, DHX29, DIO3, DKK4, DNAJC15, DNM1, DNM3, DOCK5, DPYS, DXO, DYNLT2B, DYRK1B, ECT2, EFNA3, EGR1, EHF, EID1, EIF2AK1, EIF3D, ELFN1, ELP4, EMP2, EP300, EPAS1, EPHA4, EPO, ERN1, ERRFI1, ESR1, EXOC1L, EXOC6, EXT1, F2R, F2RL1, F3, FABP6, FAH, FANCA, FAS, FBP1, FBXO21, FBXO6, FBXW7, FCHSD1, FERD3L, FES, FGA, FGF2, FGFR1, FGFR3, FKBP1A, FKBP4, FLG2, FNTA, FOS, FOXC1, FOXM1, FOXO1, FPR1, FUZ, FYCO1, FZD4, G3BP2, GABRG3, GAPT, GBX2, GHSR, GJA5, GK2, GLS, GLUL, GNA11, GNB4, GOSR1, GPAT3, GPI, GPIHBP1, GPR149, GRAMD2B, GRIN1, GRXCR1, GSTA4, GTF2H5, GTF3C5, GUCA2B, GZMB, H1-6, H2AX, H4C8, HAMP, HAVCR2, HBEGF, HDAC2, HDAC9, HIC1, HIP1R, HLA-DMB, HLA-DQB1, HLA-F, HMGCR, HMOX2, HNRNPD, HOXB4, HPX, HSPA1A, HSPA1B, HTRA2, HTT, ID1, IDO1, IFNA2, IFRD1, IGBP1, IGF1, IGF1R, IL15, IL17A, IL27RA, IL6, IMPDH2, INHBA, INSR, IQGAP1, IRAK2, ISLR2, ITGA8, ITPRIP, JAK2, JAK3, KARS1, KAT2A, KCNA2, KCNK13, KCNN2, KDM3A, KIF13B, KLF4, KLHL17, KLHL31, KRT6A, LACRT, LAMA1, LAMA4, LAMP3, LAMTOR2, LDLR, LEMD2, LGALS4, LHCGR, LRIT3, LRP6, LRRC24, LRRC8A, LYN, MAGEA11, MAP1B, MAP3K19, MAP3K5, MAP3K7, MAVS, MCM2, MCU, MEIS1, MELTF, MFHAS1, MGARP, MICU2, MKKS, MKS1, MLXIPL, MMP9, MMRN1, MMS19, MOGS, MPC2, MPND, MPP4, MRNIP, MT1G, MTCH1, MTMR1, MTSS1, MTX1, MYH7, MYOCD, MYOD1, MZT2B, NCAM1, NDUFB4, NFATC4, NHERF4, NIPAL4, NLGN4Y, NLRP10, NLRP2B, NME2, NOD2, NOP10, NOP53, NPTX1, NR1H4, NR4A2, NR4A3, NRDE2, NRGN, NRP1, NRSN2, NT5M, NTF4, NTS, NUCLEOLIN, NUMA1, NUP153, OGT, OPHN1, OR2L8, OR2T2, OR2T7, OR4M2, OR52H1, OR56B1, OR5AU1, OR5B3, OR6T1, OR8K3, ORC3, OVOL2, P2RX7, PABPN1, PAPPA2, PARL, PBX1, PCID2, PCNA, PCSK5, PDCD1LG2, PDE4B, PDGFC, PDHA2, PER1, PGAM2, PGAM4, PIK3CB, PIK3R4, PKD1, PKHD1, PKN1, PLA2G2A, PLCG1, PLEK, PLN, PLPP1, PLS1, PLXNA3, PNPLA8, POLR1A, POLR2B, POU4F1, POU4F2, PPARG, PPP1R15A, PPP1R1B, PPP2CB, PRAMEF6, PRKAA2, PRKACA, PRKCB, PRKCG, PRPF4, PRPF6, PSEN1, PTCH1, PTGS2, PTK2, PTPN2, PTPN6, PTPRZ1, PUS3, PYGO2, RAB15, RAB5A, RABEP2, RABIF, RAD9A, RANGAP1, RBBP6, RC3H2, RCN3, RFPL4AL1, RFX6, RGS11, RHOH, RIMS1, RIPOR2, RNF11, RNF133, RNF185, RPS17, RRP7A, RTN4R, RUFY3, S100A8, S100A9, SAP130, SCAF8, SCN2B, SELENOT, SEMG1, SERPINB12, SERPINE2, SESN2, SFRP1, SFRP4, SH2D6, SH3PXD2B, SHANK3, SHC1, SHH, SHLD2, SHMT2, SHOX2, SHROOM2, SIX4, SLC11A2, SLC12A2, SLC15A3, SLC16A9, SLC22A2, SLC22A4, SLC34A1, SLC4A8, SLC5A3, SLC5A6, SLC8A3, SLC9A5, SLFN12, SLIT1, SLITRK5, SLN, SLX1A, SMAD3, SMAD6, SMO, SMR3A, SNAI1, SNCA, SNRNP200, SNRPA, SOD2, SORD, SOX8, SPAST, SPEN, SPG21, SPINK1, SPN, SRD5A3, SRFBP1, SSX1, STAC2, STAT3, STEAP3, STK11, STOX1, STRN, STT3B, SUMO1, SUPT20HL2, SYCN, SYK, SYT8, TACR1, TAF1, TAF1L, TAF7, TAOK1, TAPBP, TBX3, TBXA2R, TFDP1, TGFB2, TGFBR1, THAP5, THUMPD2, THY1, TIAL1, TIFAB, TLR9, TMED4, TMF1, TNF, TNFAIP6, TNFRSF11A, TNFSF12, TNFSF9, TNNC1, TNS2, TP53, TPM2, TPRN, TRA2B, TRIM25, TRIM32, TRIP6, TRPC1, TRPM4, TSC1, TUBAL3, TUBB8, TUBGCP6, TWF1, UBE2D2, UCN, UCP1, UFL1, UHRF1, ULK1, UNC13A, USP2, USP5, VAMP8, VANGL2, VAX2, VDR, VEGFA, VPS11, VPS18, VPS33B, VPS4A, VWCE, WAS, WASHC2C, WFDC10B, WNT9B, XBP1, XCR1, YES1, ZDHHC17, ZDHHC21, ZNF16, ZNF438, ZNF652, ZNHIT6, ZP4

Column: mmc5.xlsx-h_all_v2022_1_Hs_symbols-Unnamed_342
Genes (550): AAAS, ABCA3, ABCB10, ACO1, ACOT13, ACSL3, ACTC1, ACTG1, ACTR10, ADAM12, ADAM9, ADGRE1, AGO2, AKAP12, AKAP5, ALDH1A2, ALDOA, ALK, ALKAL2, ALPK1, ALS2, ANAPC1, ANGPT1, ANGPT2, ANGPTL8, ANXA1, ANXA2, APAF1, APLF, APOBEC1, APOE, APP, AQP1, AQP4, ARAF, ARF3, ARHGAP8, ARHGEF5, ARMC9, ARNT, ARX, ASCL1, ASRGL1, ATAD3C, ATP1A2, ATP5F1D, ATP5PB, ATP5PO, ATP6AP1, ATP6V1A, ATP7B, AURKB, AUTS2, B2M, BAX, BAZ1B, BCAS3, BCL10, BCL11B, BCL2, BEX1, BIN2, BLK, BMI1, BMP1, BMPR2, BOLL, BPI, BRCA1, BRDT, BRSK2, C5AR1, CACNB4, CALHM4, CAPN5, CARMIL1, CBLB, CBLIF, CCDC88B, CCL2, CCNL2, CCNY, CD1C, CD36, CD81, CD93, CDC23, CDC26, CDC42EP3, CEMIP, CHD7, CHMP1A, CLDN17, CLEC4D, CNOT10, CPEB3, CREB3L2, CRTC1, CXCL10, CXCL17, CXCL6, CXCL8, CXCR4, DAZAP1, DCUN1D1, DDX4, DHX30, DIP2B, DISC1, DIXDC1, DKK3, DKKL1, DLGAP4, DMPK, DMXL2, DNAJB1, DNM3, DPYSL2, DRAM1, DRG2, DTNBP1, EDN1, EGR2, EIF2B5, EIF2S1, EIF4E3, ELFN1, ELP6, EOMES, EPAS1, EPHA4, EPHA5, EPRS1, ERBB3, ERBB4, ESR2, EZH2, F2RL1, F7, FABP7, FAIM, FAM9A, FANCC, FAU, FBP2, FBXO4, FCER1G, FEZF2, FFAR2, FFAR4, FGA, FGB, FGD1, FGF18, FGFR4, FGG, FHOD3, FKBP15, FKBP1B, FKTN, FMN2, FOXA2, FOXE3, FOXJ1, FOXRED1, FPR2, FSHB, FUT8, FXR2, G0S2, GABRP, GALNT1, GBX2, GEM, GJA3, GLUD1, GML, GNA12, GNA15, GOSR2, GP2, GPR173, GPR6, GREM1, GRIN2A, GSK3A, GSTM1, GUCY1A1, H2AX, H3-3A, H4C2, HAMP, HAT1, HCN1, HECW2, HEXB, HFE, HGS, HHEX, HIP1, HIP1R, HLA-DOA, HLA-DQB2, HLA-G, HNF1A, HNRNPL, HOOK3, HORMAD1, HOXB7, HRAS, HS6ST3, HSP90AB1, HSPA5, IDO1, IFNB1, IFNG, IGF1, IL15RA, IL1B, INHBA, INHBB, INO80E, INPP5J, INPP5K, IRF8, IRS4, ITPR2, JUNB, KCNA2, KCNA3, KCND2, KCNJ10, KCNK12, KCNK6, KCNN3, KCNQ1, KCNT2, KCTD3, KDM1A, KDM2B, KDM3A, KDM4A, KEAP1, KIF11, KIF23, KIF4B, KLF5, KLHL6, KMT2D, KRT36, KRT39, KRT6B, KRT81, LAMA5, LCN1, LEPR, LIPC, LRP2, LRP5, LRRC52, LRSAM1, LTBR, MAFF, MAG, MAGOH, MANF, MAP2, MAP2K6, MAP3K13, MAPK8IP1, MBD1, MBTPS1, MBTPS2, MCM3, MECR, MEIS2, MEX3D, MGAM, MICALL1, MIDN, MKRN2, MMUT, MOBP, MPPED2, MT1H, MTCH2, MTURN, MUSK, MYG1, MYH9, MYO16, MYO18A, MYO3A, MYOC, MYOCD, MYORG, NAA10, NAA40, NACA2, NAGA, NARF, NBDY, NCBP1, NCF2, NCK2, NCSTN, NDFIP1, NDP, NDUFB5, NECTIN1, NENF, NFE2L2, NKIRAS2, NME3, NOX1, NPAP1, NPHP3, NR1H2, NRCAM, NRG1, NSF, NT5C2, NTRK1, NTSR1, NUCKS1, NUDT12, NYAP1, OARD1, OASL, ODF2, OPRD1, OR2AK2, OR2M3, OR2T5, OR4D5, OR4F6, OR4M2, OR52N4, OR8J1, OR9K2, ORMDL3, OSTN, PAN3, PCDH8, PCK1, PCSK5, PDE12, PDE2A, PDE4B, PDGFA, PDHB, PDPK1, PDX1, PDXP, PER2, PFN1, PGAM2, PGR, PHAF1, PHB1, PIF1, PIK3CA, PIK3CD, PIK3R1, PIK3R4, PIP5K1C, PKD2, PLA2G2F, PLA2G4A, PLCD4, PLCE1, PLD1, PLPP2, PLXND1, PMPCB, PNPLA2, POFUT3, POLR2J3, POLR3D, POU2F3, POU3F2, POU4F2, PPARG, PPP2R1A, PPP4R4, PRDM9, PRDX2, PRKACB, PRKAG2, PRKCD, PRKCH, PRKCZ, PRKN, PRSS22, PSENEN, PTGS2, PTK2B, PTN, PTPN1, PTPN11, PTPN18, PTPRC, PYCARD, RAB21, RAB5A, RAB8A, RAC1, RAD17, RAP1A, RAP1GAP, RAPGEF2, RBM3, RBPMS2, RC3H2, RECK, RETN, RGN, RGS18, RGS9, RHBDD2, RHEB, RHPN2, RIN3, RIPK2, RIT2, RNF43, RPL23, RPP25, RPS19, RPS26, RPS7, S100A10, S100A9, SCN2A, SCNN1A, SCRT2, SCX, SEC22B, SEPTIN14, SERPINF2, SETD1A, SFRP2, SH3GL1, SH3YL1, SHANK3, SHB, SIRT1, SKIC8, SLC17A8, SLC18A1, SLC22A4, SLC22A5, SLC30A8, SLC39A12, SLC46A2, SLC4A3, SLC9A1, SLIT1, SMPD3, SMTNL2, SNAI1, SNCG, SNRPA1, SNTA1, SNTB2, SNX4, SOD1, SOD3, SOX10, SPAG16, SPIDR, SPOPL, SPP1, SPSB2, STARD8, STAT3, STK16, STX3, STXBP3, STXBP4, STXBP6, SUPT7L, SUV39H1, TAF2, TBL1X, TBX18, TBX6, TCP1, TEX10, TGFB3, TIAL1, TIFAB, TIMM50, TLN1, TLR7, TMEM176B, TMEM43, TMEM53, TMEM63A, TNF, TNFRSF14, TNFRSF1A, TNNI1, TNRC6B, TP53BP1, TP53I3, TPBG, TPM3, TRAK1, TRIM14, TRIM21, TRIM26, TRIM67, TRIT1, TRPC3, TRPV1, TRPV5, TSPAN12, TUBA3E, TUBB2A, TUBB2B, TXNRD1, UBA7, UBB, UBE2S, UBFD1, USP17L2, USP21, VEGFA, VEGFB, VGLL4, VIM, VPS35, VPS4B, WDFY1, WDR47, WFS1, XCL1, YBEY, YTHDF3, ZAP70, ZBTB16, ZBTB20, ZC3H12A, ZDHHC9, ZFP30, ZHX3, ZMAT2, ZNF449, ZNF485

Column: mmc5.xlsx-h_all_v2022_1_Hs_symbols-Unnamed_343
Genes (550): ABCA12, ABCB4, ABCC8, ABCD1, ACAD10, ACADVL, ACLY, ACP4, ACSL4, ACTN2, ADAMTS15, ADGRG3, AEN, AGRN, AGTRAP, AHSG, ALK, ALPK1, ANGPT1, ANKH, ANPEP, ANXA5, AP2A1, APOD, ARAP3, ARHGAP25, ARHGAP32, ARID1B, ARID2, ARL1, ARRB2, ASAP3, ASCL2, ATAD2B, ATF3, ATG9B, ATP2B4, ATP5MF, ATP6V1B1, AUTS2, B3GNT9, BABAM1, BABAM2, BAX, BCL2L13, BMAL1, BPHL, BRINP3, BRPF1, BRSK2, BSG, C6orf89, CACNG1, CALR, CAMK4, CASP3, CCL11, CCL3, CCPG1, CD1D, CD276, CD36, CD38, CD44, CDC45, CDK1, CDY1B, CEACAM1, CEP295, CERS2, CFHR3, CHFR, CLXN, COQ4, CPNE3, CPTP, CRB1, CRHBP, CROCC, CTDNEP1, CUL9, CXCL10, CXCR2, CYCS, CYP27C1, DAZ3, DCP1A, DDX49, DEDD, DKK2, DLL1, DNA2, DNAJB1, DNAJC5, DPYSL3, DSP, DST, DYNLT4, EDF1, EDN3, EGLN1, ELAPOR2, ELFN2, ELN, ELOVL6, EMC10, EML3, ENO1, ENPP7, EPHA7, EPHB2, EPS8, ERBB4, ETS2, EXOC3L2, EYS, F10, F2, F3, FADD, FADS1, FAIM2, FAM9B, FANCA, FANCD2, FANCM, FASN, FCER2, FCGR1A, FCGR2B, FGB, FGF10, FGF16, FGF7, FGFR4, FGL1, FHOD1, FLVCR1, FMR1, FOXS1, FSHR, FXN, GABRR1, GALR2, GAS2L3, GBA1, GDF2, GFAP, GFPT1, GGT1, GJA4, GJB2, GLA, GLUD2, GNA12, GNA15, GNAI1, GNAI3, GNG2, GOLGA4, GOLGA7, GOSR2, GPC3, GRAMD1B, GRHL1, GSTM2, GSTO1, GSX2, GUCY1B1, H2BC12, H3-3A, H3-3B, H4C5, HAUS1, HAUS4, HCRT, HDAC4, HDAC8, HECW2, HEPACAM2, HFE, HIF1A, HIF3A, HINT1, HK1, HLA-DOB, HLA-DRA, HLTF, HMHB1, HNF1B, HNF4A, HNRNPC, HNRNPU, HOXB8, HP, HRH1, HSPA8, HSPD1, HTT, IFI27, IFNE, IFNG, IFNL2, IGF1, IGF1R, IGF2, IL13, IL17A, IL2, INHBB, INPP4B, INS, INTS2, IPPK, IQGAP1, IRS1, ISLR2, ITGB1, ITGB1BP2, ITK, JPH1, JUND, KAT2A, KCNA4, KCNA5, KCNK9, KCNN4, KCNQ1, KCNQ5, KDM1A, KDM1B, KIAA0319, KIF20B, KIF5B, KIFAP3, KIT, KLHDC10, KRT7, KRT78, KRT82, KSR2, LACRT, LAMB1, LAMB2, LAX1, LDB1, LEFTY2, LEPR, LGR5, LHCGR, LPAR3, LPGAT1, LRCH1, LRP4, LRPAP1, LYN, MADD, MAGEA2B, MAK, MAP1S, MAP3K11, MAP3K7, MAP6, MAP9, MAPK15, MAPK8IP2, MAPRE1, MAPT, MCM4, MDM2, MDM4, MED1, MFSD2A, MICU2, MKS1, MPIG6B, MSH6, MT1M, MTBP, MTIF3, MTM1, MUL1, MYH11, MYO1B, MYO1C, NAA60, NCBP2, NCKAP1L, NDRG1, NDUFA1, NDUFB6, NEK9, NFKBIZ, NGF, NHP2, NID1, NKX6-2, NME1, NME4, NOVA1, NOX1, NR2F6, NR5A2, NSG1, NSRP1, NSUN2, NTF3, NTRK2, NUCLEOLIN, NUSAP1, OGT, OMP, OPRD1, OPRK1, OR14I1, OR2L3, OR4C13, OR4F15, OR4F3, OR4F6, OR4Q3, OR56B2, OR5AK2, OR6Q1, OR8U3, OTULINL, P2RY14, PAIP2B, PAK2, PAWR, PAXBP1, PCSK6, PDCD4, PDE12, PDE3A, PDE3B, PDE4B, PDE4D, PDGFB, PDGFC, PDK1, PER1, PERP, PGK1, PGM3, PHEX, PHF14, PHLDA3, PIEZO1, PIK3CG, PIM1, PISD, PKHD1, PKN1, PLA2G5, PLAUR, PLPP3, PLSCR1, PLXNB3, PML, POLR2J2, POM121, POMC, POU3F3, PPM1E, PPP1R14D, PPP1R1B, PPP1R2C, PPP2R1A, PRKAA1, PRKACG, PRKAG2, PRKCI, PRRX1, PSEN1, PSMB7, PSMD9, PTGS2, PTK2B, PTPN1, PTPN2, PTPRC, PXN, RAB11A, RAB11FIP2, RAB3A, RAB7A, RAC1, RAC2, RAD18, RAD21, RAP1B, RAP2C, RAPGEF5, RASGRF1, RBM4, RBPJ, RBPMS2, RGN, RHOQ, RIGI, RIPK2, RNASEL, RNF112, RNF169, RPL37A, RPN2, RPS21, RPS6KB1, RREB1, SAMD4B, SCN10A, SCNN1B, SELE, SELENOT, SEMA3D, SEMA5A, SETD7, SF3A2, SGMS1, SH3GL2, SHARPIN, SHC1, SHH, SHISA7, SHISA8, SHTN1, SIAH1, SIX1, SKA2, SKIL, SLC13A3, SLC18A2, SLC22A5, SLC25A4, SLC2A4, SLC34A1, SLC35F1, SLC39A13, SLC41A2, SLC5A6, SNAI3, SNCA, SNRNP48, SNRPB, SNTB1, SNX9, SOD1, SOX17, SOX2, SOX9, SP1, SPEN, SPG11, SPINK7, SRC, SRGAP2, SRI, SS18, SSH2, ST3GAL1, STAT3, STIL, STK36, STOX1, STX4, SUDS3, SYBU, SYDE1, SYNDIG1, SYNJ2BP, SYNPO2L, TAF4, TAF7, TAF9, TANC2, TARBP1, TCF3, TEC, TERF1, TESK1, TICAM2, TIGAR, TIMM10B, TLR4, TLR9, TMEM14C, TMEM165, TMEM9, TMF1, TMSB4Y, TMTC4, TNFRSF1A, TNFRSF1B, TNFSF13, TNFSF18, TNNI3, TPM4, TPR, TPTE2, TRADD, TREM2, TRIM41, TRIM58, TRIM59, TRIML1, TRIP6, TRPC4, TRPC6, TRPT1, TTLL6, TUBB1, TUBB2B, UBE2A, UBE2B, ULK2, UMODL1, UNC5B, USF3, USP33, USP5, VASP, VEGFC, VEGFD, VEPH1, VMA22, VPS11, VPS4B, WDPCP, WDR47, WDR55, WFS1, WNT2, WRAP73, XBP1, XCL1, XCL2, YOD1, YTHDF1, ZACN, ZBTB16, ZC4H2, ZDHHC2, ZFP36L1, ZFYVE28, ZGPAT, ZHX2, ZNF175, ZNF345, ZNF510

Column: mmc5.xlsx-h_all_v2022_1_Hs_symbols-Unnamed_344
Genes (545): ABCC10, ABCC8, ACP4, ACSL1, ACSL4, ADAM15, ADAM9, ADAMTS16, ADAP2, AIDA, AIRE, AK1, ALK, ALKBH5, ALOX5, ALS2, AMBRA1, AMELX, AMPD3, AMT, ANAPC7, ANGPT2, ANKRD1, ANXA6, APCS, APOD, APOE, AQP1, AQP10, ARF6, ARHGEF26, ASCL5, ATM, ATP1B2, ATP5MC1, ATP5MGL, ATP6V1G1, ATP7A, ATRX, B4GALT1, BAD, BAIAP2L2, BAX, BBS4, BBS9, BCL11A, BCL11B, BCL2, BCL2L1, BLK, BMI1, BMP10, BMPR1A, BPTF, BRIP1, C3, C5AR1, CADM3, CALHM4, CAMK2A, CAPRIN2, CASP8, CATSPER3, CATSPER4, CAV1, CCDC51, CCL19, CCL3L1, CCN3, CCNB1IP1, CCP110, CD1E, CD209, CD27, CD40, CD58, CDC42, CFAP157, CFAP43, CFLAR, CHMP2A, CKAP2, CLDN1, CLSTN3, CMAS, CNOT2, CNTNAP4, COPZ2, CPAMD8, CPEB3, CPNE1, CPVL, CSNK1D, CXCL10, CXCR4, CYP4F12, CYSLTR2, CYTL1, DAP3, DAZ2, DCLK1, DDAH1, DEK, DGKQ, DIPK2A, DISP3, DLG5, DNAH5, DOCK1, DPM1, DUT, DYNC1LI2, DYNC2H1, EDNRA, EGR1, ELL, ELP6, EMC3, EMCN, EPG5, EPHA2, EPHA8, EPPK1, ERCC1, ERCC2, ESYT2, ETAA1, ETV3, EXOC6, EYS, F2R, FA2H, FABP1, FADD, FADS3, FAM9C, FBXL17, FBXO21, FCGR1A, FES, FGD2, FGF10, FGF11, FGF19, FGF23, FGF9, FGG, FGR, FH, FHDC1, FKBP1A, FKBP8, FLNA, FOLR1, FOXF1, FOXH1, FOXJ1, FOXO1, FOXO4, FPR3, FRG1, FZD2, GAPT, GAST, GDNF, GEMIN5, GFI1B, GGT5, GHRL, GIT2, GNAI2, GOLGA2, GPER1, GPHRB, GPR18, GPR4, GRIP1, GSK3B, GSKIP, GSTM3, GTF2H1, GUCY2C, H1-1, H3-3B, H4C13, HACE1, HAND1, HDAC1, HDAC8, HERPUD1, HES1, HEYL, HGF, HIPK2, HK2, HLA-DPA1, HLA-DRB1, HNRNPAB, HNRNPD, HOMER1, HSP90AA1, HTR2B, HYLS1, ID3, IFNL3, IFT52, IGF1, IGF2, IGFBP2, IKBKG, IL18, IL23A, IL3, IL7R, INPP5D, INS, INSIG2, INSR, INTU, IP6K2, IRAK2, ISL1, ITIH5, ITPK1, ITSN1, IVD, KANK3, KARS1, KCNA5, KCNB1, KCNE2, KCNJ10, KCNQ1, KCNV1, KCTD6, KDM1A, KEAP1, KIAA1217, KIF3B, KIFAP3, KIFBP, KIR2DL4, KLHL25, KRT26, KRT8, KRT83, LAMA1, LAMB2, LEMD2, LGALS3, LIFR, LILRA5, LMO3, LMTK2, LPIN1, LY75, MAD2L1, MAD2L1BP, MAP1B, MAP2K6, MAP3K7, MAPRE1, MAPT, MARS1, MAVS, MAX, MCM5, MCM9, MCU, MDC1, MDM4, MED22, MED28, MEIOB, MELK, MEN1, MFN1, MLXIP, MNX1, MR1, MRPL21, MRPS35, MSN, MT-CO2, MT1X, MTA3, MTFP1, MYO1H, MYO9A, NAA20, NANOS2, NCBP1, NCCRP1, NCSTN, NDEL1, NDFIP1, NDP, NDRG4, NDUFA2, NDUFAB1, NDUFB7, NEDD4, NKAP, NMI, NOMO1, NOP53, NOS1AP, NOVA2, NPR1, NR2F6, NR5A1, NR6A1, NRBP1, NRP1, NTF4, NTRK3, OPA1, OPRK1, OPRL1, OPRM1, OR1J2, OR2M2, OR4C12, OR4F15, OR4M1, OR52N5, OR5H6, OR5K2, OR5M3, OR5M8, OR7G2, OR9I1, OXA1L, P2RY2, PAFAH1B1, PAK3, PARL, PATL1, PDE4B, PDGFA, PDK2, PGK2, PHB1, PI3, PIK3R1, PIK3R3, PIM1, PITX1, PKIB, PKM, PKN1, PKP2, PLAG1, PLCB2, PLEKHG5, PLG, PMP22, PNP, POLR1F, POMC, POMGNT2, POR, POU4F1, POU5F1, POU6F1, PPM1A, PPP1R15B, PPP1R9B, PPP2R1B, PPP2R3C, PPP3CA, PPP4R3B, PRKAA1, PRKCD, PRL, PRPH, PSEN1, PSG8, PSMF1, PTK2B, PTPN13, PTPN22, PTPRC, PTPRJ, PTPRK, PYCARD, RAB37, RAB44, RAB4B, RAC1, RAC2, RAC3, RAD51C, RAPGEF2, RB1, RBM24, RBMY1A1, RCHY1, RFX6, RGS20, RICTOR, RILPL2, RIOK3, RIPOR2, RNASE10, RNF8, RPGRIP1L, RPL12, RPL7L1, RPS10, RPS19, RPS24, RPS26, RTP2, RUBCN, RYK, SAP30L, SCIN, SCNN1D, SDCBP, SEC24C, SELENOK, SELP, SEMA3D, SEMA4G, SEMG2, SERAC1, SERGEF, SERINC5, SETD6, SFN, SH3BP1, SH3GL3, SIGLEC9, SIM2, SIX3, SKP1, SLC20A1, SLC25A37, SLC25A5, SLC26A2, SLC26A6, SLC2A10, SLC37A2, SLC38A2, SLCO4C1, SLFN12, SLITRK4, SLMAP, SMDT1, SMR3A, SNRPB2, SOCS1, SOD1, SORT1, SOX11, SOX9, SPA17, SPAST, SPATC1L, SPC25, SPDYA, SPHK2, SPI1, SPP1, SPX, SRC, SREBF1, STAM, SUMO1, SURF1, SYNGAP1, SYNJ1, SYNPO2L, SYT7, TAF10, TAF5, TAF5L, TAFA3, TARBP2, TBC1D8B, TCF21, TCF7, TERT, TET2, TF, TFDP3, TFPI, TGFB2, TGFBI, THOC1, THSD1, TIMM10, TMEM108, TMEM67, TMPRSS5, TMSB4Y, TNFAIP6, TNFRSF14, TNN, TNNT2, TPM1, TRAPPC9, TRIB3, TRIM21, TRMT10C, TRMT1L, TRPC1, TRPC5, TRPV4, TSC1, TSPO2, TSPYL5, TTBK1, TTC12, TTK, TTYH3, TUBA1B, TYSND1, UBE2B, UBE3A, UBQLN4, UBXN1, UCHL1, USP33, VAMP2, VCL, VCP, VLDLR, VPS41, VSX2, WDTC1, WLS, WNT5A, XDH, ZBP1, ZBTB1, ZC3HAV1, ZFHX3, ZFP36L2, ZFP91, ZHX3, ZNF473, ZNF525, ZP3

Column: mmc5.xlsx-h_all_v2022_1_Hs_symbols-Unnamed_345
Genes (551): ABCD1, ABHD17A, ABI1, ACER2, ACKR1, ACSL1, ACSL3, ACTG2, ACTL6A, ADAM12, ADAMTS17, ADTRP, AGO1, AICDA, AIRE, AJUBA, AK2, AKAP5, AKT1, ALOX15B, ALOX5AP, AMH, AMIGO2, ANHX, ANKK1, ANO6, APEH, APRT, ARHGEF11, ARHGEF3, ARPIN, ASAP2, ASH1L, ATG13, ATG14, ATIC, ATP2B2, ATP2C2, ATP5MC1, ATP6V1D, ATP7A, AURKA, AURKB, B9D1, BAG5, BAHD1, BANF1, BANK1, BCL10, BCL11A, BCL2L13, BCL9L, BECN1, BRAF, C6orf89, CABP2, CABP4, CACNA1H, CALCB, CALM3, CAMK2B, CAPRIN1, CASP2, CAV1, CAV3, CBL, CBLC, CBLIF, CC2D1A, CCL21, CCL4, CCN1, CCN6, CCND1, CD1D, CD2, CD28, CD33, CD40LG, CD74, CDC73, CDKAL1, CENPH, CENPV, CEP70, CEP76, CFAP47, CFAP53, CFHR5, CHD1L, CHORDC1, CLASP1, CLTRN, CNNM4, CNOT7, COPS4, CRIPTO, CXCL12, CYP26C1, CYRIB, DAPK2, DCP1A, DDIT4, DDR1, DDX56, DEFA1B, DHCR24, DHX37, DISC1, DISP3, DNAH6, DPM2, DTYMK, DUOX1, EDNRB, EME2, EOMES, EPHA6, EPHB1, EPX, ERBB4, ERCC4, EREG, ESAM, ESPL1, ESR1, ETV5, EZR, FAM149B1, FAM20A, FAP, FAS, FASTKD5, FBLN1, FBXL8, FCGR2B, FCN1, FER, FGF2, FGG, FGR, FHOD3, FKBP1A, FOXA1, FOXC2, FOXJ3, FOXK1, FOXO1, FOXO3, FPR2, FTHL17, FYN, GABRR2, GALNT2, GAS6, GFAP, GGA3, GHSR, GJA5, GLA, GLB1, GLRA1, GLUL, GLYATL2, GNAI3, GNAQ, GON4L, GPD1, GPR68, GPR83, GRAP, GRM1, GRN, GRSF1, GSN, GSTM4, GSX1, GTF2H2, GUCY2D, GUCY2F, H1-1, H2AB2, H2AC7, H2BC11, H4C14, HACD4, HAS2, HDAC2, HECW2, HES7, HEXA, HEYL, HIF1A, HLA-A, HLA-DPB1, HLA-DRB3, HLX, HM13, HMGB1, HMGCS2, HNRNPL, HOMER1, HPCA, HSD17B12, HSD17B8, HSF1, HSP90AB1, ICAM1, IFI27, IFNA1, IFNG, IFNL1, IGF1R, IGFBP5, IGFBPL1, IGSF9B, IL10, IL12A, IL33, IL36R, IL4, ILK, INO80, INPPL1, IRAK1, IREB2, IRF3, IRF8, ITGA2, ITGA4, ITGA6, ITGAV, ITPKA, JARID2, JAZF1, KANK1, KAT6A, KCNA6, KCNAB1, KCNK13, KCNK3, KCNQ2, KDM1A, KIF24, KIF2A, KIFAP3, KIR3DL1, KLHL42, KMO, KRAS, KRT84, KRT9, KRTAP12-2, LAIR1, LAMC1, LAMP3, LAPTM5, LATS2, LDB1, LEPROTL1, LHX1, LIMA1, LIMK1, LIN7B, LZTS3, MAP2, MAP4, MAP4K2, MAP4K4, MAPK15, MAPRE3, MASTL, MAT1A, MATN1, MBD1, MCM6, MED24, MEFV, MFN1, MMP9, MPPE1, MREG, MT2A, MT3, MTF2, MTNR1B, MTOR, MVB12A, MYADM, MYL2, MYO1G, MYOC, MYPOP, MYT1L, NABP1, NDC1, NDUFA3, NDUFB8, NEDD8, NKIRAS2, NLGN2, NOG, NOVA2, NPBWR1, NPC1, NPHP4, NPL, NPPA, NPR2, NR0B1, NR1H4, NR2F2, NR5A2, NSMCE2, NT5E, NTNG1, NTRK1, NUMA1, NUP210, ODAM, OPHN1, OPRL1, OPRM1, OR10J1, OR2A42, OR2T33, OR52N2, OR5H1, OR5M8, OR6T1, OR7G2, OR7G3, OR9Q1, OTOP3, OXSR1, P2RX1, P2RY1, PABPC1, PADI2, PARL, PAWR, PCBP4, PCSK5, PDE4D, PDGFA, PDGFB, PDHA1, PDK3, PDLIM4, PGM1, PHEX, PHF6, PIEZO1, PIK3R1, PKD2, PKN2, PLA2G3, PLAT, PLAU, PLCB3, PLD1, PLPP3, PLS1, PLXNA1, PLXNB2, PMCH, POLR1B, PON1, POR, POU4F2, PPARA, PPP1R11, PPP1R8, PPP2R3B, PPP2R3C, PPP3CB, PRKAA2, PRKCE, PRKD1, PRKDC, PRKRA, PRLR, PRPSAP2, PSEN1, PSMD12, PSMF1, PSPN, PSRC1, PTGS2, PTK2B, PTPN6, PTPRD, PTPRJ, PTX3, RAB18, RAB19, RABGEF1, RAC1, RAC2, RAC3, RAD1, RAD51B, RAF1, RAP1GDS1, RASAL3, RCC2, REST, RET, RHOT1, RIPK2, RIPOR2, RNF115, RNF26, ROCK2, ROR1, RPL35, RPS25, RPS4X, RTN4R, RUFY1, RXFP3, RXRA, RYR2, SACK1D, SAPCD2, SAXO2, SBDS, SCEL, SCNN1G, SDHAF2, SDK2, SEC13, SELENOK, SETD2, SH3BP5L, SH3GLB2, SHB, SHROOM2, SHTN1, SIX1, SLAMF1, SLC20A2, SLC24A1, SLC25A21, SLC25A34, SLC25A6, SLC29A4, SLC4A1, SLC52A2, SLC7A8, SLCO1B1, SLCO3A1, SMAP2, SMARCD3, SNCA, SNRPC, SOX1, SOX11, SOX15, SPATA19, SPATA2, SPN, SPTBN2, SRC, SRD5A1, SRF, SRI, ST8SIA1, STAT1, STAT2, STIM1, STX18, SUPT20H, SYNGR3, SYNJ2, SYT17, SYT7, TAAR2, TACC1, TAF11, TAF6, TANC2, TAP1, TBC1D10C, TBC1D22A, TCF7L2, TEC, TERT, TGFA, TGFB1, TGFB3, TGM4, TIMM9, TLR1, TMED3, TMEM102, TMEM63A, TMTC4, TNP1, TNS2, TP73, TRIM41, TRIML1, TRMT10B, TRNAU1AP, TRPC3, TRPC6, TSPO2, TTN, TUBA1A, TUBB, TUBG2, UBASH3B, UBC, UBE2D1, UBE2E2, UBXN8, UCN, UNC5CL, USP33, USP53, VAMP2, VCP, VCX3B, VDAC2, VEGFD, VPS16, VSIR, VSTM2A, VWC2L, WASHC2C, WNT3A, WNT5A, WNT6, WRNIP1, XG, XK, XRCC6, YBX1, ZAR1, ZBBX, ZBTB7B, ZDHHC16, ZDHHC17, ZFYVE16, ZNF385A, ZNF396, ZNF431, ZNF521, ZNF703, ZSWIM8
